Paper: PMC10784795
Source: Rummagene, which extracts columns of genes from supplementary tables. Genes are given as human symbols even where the study used another organism, and not in the table's order.

Column: WJD-14-1738.nxml--Responsible_gene
Caption: production. The most effective treatment choices for these uncommon patients have not yet been determined[5**2**]  Different types of the most common monogenic diabetes and their characteristicsHNF1AGCKHNF1BKCNJ11ABCC8INS
Genes (6): ABCC8, GCK, HNF1A, HNF1B, INS, KCNJ11
